Paper: PMC12645906
Gene lists read by software from the paper's tables and supplementary files (Rummagene). Names were converted to human gene symbols, whatever the organism studied; row order is not kept.

Column: nihms-2121209.nxml-Table_1-Entrez_ID
Genes (60): MADCAM1, TNFRSF10B, ANXA1, ACADVL, RAB8B, CS, PRPSAP2, BACE1, TFAM, RBBP7, ACOT9, PSMC3, CAPNS1, PRKCB, HTD2, NAP1L4, LANCL2, PCBP2, CPNE3, FN3K, SRGN, APRT, CDH1, ANXA11, NAP1L1, VCP, GDF9, MRPL1, TOP1, MSN, FAHD1, UBE2O, SEC23B, CAPN1, ACADM, CSNK2B, PKLR, CSNK2A1, CPNE1, GCDH, PTGR3, MKLN1, DARS2, PLEC, PRKCA, SGTA, RCSD1, PRDX3, MDH2, CPNE2, KPNA6, RHOT1, KCNE5, NGLY1, HSD17B10, GRID2, PGD, PNP, ANXA7, SLCO5A1
